Paper: PMC6120629
Gene lists read by software from the paper's tables and supplementary files (Rummagene). Names were converted to human gene symbols, whatever the organism studied; row order is not kept.

Column: supp_gr.233213.117_Supplemental_File_S1.xlsx-Sheet1-Unnamed_1
Caption: Supplemental Material
Genes (315): PEBP4, ESRP2, ZNF609, SLC25A48, NR2E1, PPFIBP2, SYT2, HOXD9, INHBE, KCNH3, RHBDL3, ZNF536, ZNF267, HEYL, SYT13, KLF9, TBX4, ANXA3, EPHB3, BIK, TP73, B4GALNT1, SIX3, WSCD2, ARHGEF28, KCNG1, MLNR, HECW1, WNT10A, FBXL14, JAKMIP1, COMMD1, CRHR2, PSD2, TRIL, CRYL1, SLC52A3, FZD4, RAB6B, HOXB7, ITGA2B, VAX2, SMPD3, CPNE9, SLC12A9, PRRT1, FBXL16, COL1A2, ZNF362, SOX18, MCOLN3, CLIC6, AKNA, MAPK8IP1, CLEC3B, SND1, TTC22, CAPN1, SALL4, NACAD, FGF20, LAG3, NFIX, PNMA8B, SERTM1, PURA, SH3RF2, TRIM15, PLEKHD1, APCDD1, ACTN3, FITM1, SHANK2, SIRT6, GLIPR1L2, ABO, RASD2, TTLL8, FBLIM1, C1QTNF7, CCN5, CLMP, PITX3, LGI3, TNXB, NPPA, BHLHE23, CYP4F22, TMC2, GRB7, SLIT1, CDH4, BMP3, LMX1B, RARRES2, YPEL4, PLBD1, OR51E2, IGDCC3, PLCD4, SPDEF, CFAP20DC, PLCH2, CDC42BPB, LRRN4, SLC25A22, ZNF25, GFPT2, ZNRF1, NAV2, EBF2, MAS1L, OTOF, TRADD, FAM124A, GATA4, DTX4, ARID3A, PRR15, NBEA, TOR4A, ATF3, BSN, CRIP2, RPS6KA2, ITPR3, PIEZO2, PEA15, TMEM62, TEKTL1, DHX58, TPBG, WNT6, AKR1C3, TMEM132E, SIM1, SH3PXD2A, FBXL8, KRT7, PROSER2, TBC1D16, SCARA5, N4BP3, MAMDC2, GPR68, CIMAP1C, COBL, ITPKA, ALX4, CRTAC1, FAXC, SRSF12, ECEL1, ZNF385D, SIX2, SEC31B, LONRF2, PIK3R2, KIF5A, URAD, IRX1, CCNI2, FOXL2NB, LOXL2, SFXN5, FRY, KRTAP5-11, SARM1, GPR137B, ARHGAP20, NPPC, FBXO27, EPHA10, SDC3, SLC22A8, MEGF11, ICAM5, MSI1, CAMKV, RBM24, CYP26B1, GRM4, LGI1, R3HDML, GAREM1, COLEC12, DIPK1C, ADCY9, AZIN2, MEGF6, HID1, TRIOBP, SOX10, GUCY2D, PRKG2, FGF17, EBF3, CACNG4, NT5C1A, LYPLA2, ADAMTS12, TFAP2B, HOXA2, STC2, UCN, PITX1, GLIPR2, CFAP45, PEAR1, ROBO3, ADCK2, DOCK3, MOCOS, AQP12B, EBF4, PRSS16, CACNA2D1, FGF2, MSRB2, ANKRD44, HECA, RPH3AL, TMEM140, KLHDC8A, GLI3, MAPK8IP2, EMP2, TMEM40, CPEB1, SEMA3F, NUAK2, MUC2, NES, KIF12, STMN4, FER, ARMC7, KPNB1, KCNA5, SPNS2, TOM1L1, LRFN1, MGARP, PIGV, JSRP1, SPEG, NODAL, ZNF710, CSDC2, LRRN4CL, CAMTA1, PDZK1IP1, RIPOR1, AMZ1, ARID3C, LRP4, FNDC5, KCTD14, DNAJC6, KLHDC7B, ZBTB46, LRRC71, NOL3, VSX2, CRB2, PHOX2B, BMP2, FMNL2, TNS1, FOXI2, FOXE3, FEV, GAL, SNED1, LPIN3, TSPEAR, PFKFB3, ASPSCR1, WFIKKN2, EXT1, MAP3K6, MGAT5B, MAPRE2, SLC17A6, HTR1D, KRT81, FBXL18, PRPH, DMRT1, GLTPD2, TMEM190, ZP2, ATOH8, IMPG1, CFAP73, PLCH1, PLEK2, C1QL4, MPP2, PPFIA3, ASGR1, FGD5, FSTL4, DOK5, KCNAB3, STXBP4, FAIM2, OTOP3, HAPLN4, NTF3, TMEM145, POU3F1, RPS26, SIX5, SHC3
